Paper: PMC6902642
Source: Rummagene, which extracts columns of genes from supplementary tables. Genes are given as human symbols even where the study used another organism, and not in the table's order.

Column: fgene-10-01180.nxml--Regulon
Caption: The most significantly enriched processes of each TMR regulon are presented in **Table 3**  Top significant enrichments of Gene Ontology biological processes per regulonCLOCKGLI2HAND2HOXA3HOXA5MEIS2PEG3TBX18TSHZ2
Genes (9): CLOCK, GLI2, HAND2, HOXA3, HOXA5, MEIS2, PEG3, TBX18, TSHZ2

Column: DataSheet_2.xlsx-Hoja1-Frontiers_in_Genetics
Caption: TFs were expressed in breast cancer samples and present in the expression matrix ( **Supplementary Datasheet 2**)  Click here for additional data file
Genes (769): ABTB3, AEBP2, AHR, AIRE, AKNA, ALX3, APEX1, AR, ARHGAP35, ARID3A, ARID3B, ARID5A, ARID5B, ARNT, ARNT2, ASCL2, ATF1, ATF2, ATF3, ATF4, ATF5, ATF6, ATF6B, ATF7, BACH1, BACH2, BARX2, BATF, BATF3, BBX, BCL11A, BCL11B, BCL6, BCL6B, BCLAF1, BHLHA15, BHLHE22, BHLHE40, BHLHE41, BMAL1, BMAL2, BNC2, BORCS8-MEF2B, BRIP1, BTBD3, CAMTA1, CARF, CASZ1, CDC5L, CEBPA, CEBPB, CEBPD, CEBPG, CEBPZ, CIC, CLOCK, CNBP, CNOT3, CREB1, CREB3, CREB3L1, CREB3L2, CREB3L4, CREB5, CREBL2, CREBRF, CREM, CRX, CSRNP1, CSRNP2, CSRNP3, CTBP2, CTCF, CTCFL, CTNNBL1, CUX1, DBP, DBX2, DDIT3, DEAF1, DENND4A, DIDO1, DLX3, DLX4, DLX5, DLX6, DMBX1, DMRT2, DMTF1, DPF1, E2F1, E2F2, E2F3, E2F4, E2F5, E2F6, E4F1, EAF2, EBF1, EBF2, EBF3, EBF4, EED, EGR1, EGR2, EGR3, EHF, ELF1, ELF2, ELF3, ELF4, ELF5, ELK1, ELK3, ELK4, EMX2, EN1, EN2, ENO1, EOMES, EPAS1, ERF, ERG, ESR2, ESRRA, ESRRG, ESX1, ETS1, ETS2, ETV1, ETV2, ETV3, ETV4, ETV5, ETV6, ETV7, EWSR1, FLI1, FOSB, FOSL1, FOSL2, FOXA1, FOXC1, FOXC2, FOXD1, FOXD2, FOXD4, FOXD4L1, FOXD4L5, FOXD4L6, FOXF1, FOXF2, FOXH1, FOXI1, FOXI2, FOXJ2, FOXJ3, FOXK1, FOXK2, FOXL1, FOXM1, FOXN1, FOXN2, FOXN3, FOXO1, FOXO4, FOXP1, FOXP2, FOXP3, FOXP4, FOXQ1, FOXS1, FUBP1, FUBP3, GABPA, GATA2, GATA3, GATA6, GCFC2, GCM1, GFI1, GLI1, GLI2, GLI3, GLIS1, GLIS2, GLIS3, GLMP, GMEB1, GMEB2, GPER1, GRHL1, GRHL2, GRHL3, GSC, GZF1, HAND2, HBP1, HDGF, HES1, HES2, HES4, HES6, HESX1, HEY2, HEYL, HHEX, HIC1, HIC2, HIF1A, HIF3A, HINFP, HIVEP1, HIVEP2, HIVEP3, HLF, HLTF, HLX, HMBOX1, HMG20A, HMGA1, HMGA2, HNF1A, HNF4G, HNRNPAB, HNRNPK, HOMEZ, HOXA1, HOXA10, HOXA11, HOXA13, HOXA2, HOXA3, HOXA4, HOXA5, HOXA6, HOXA7, HOXA9, HOXB2, HOXB3, HOXB4, HOXB5, HOXB6, HOXB7, HOXB8, HOXB9, HOXC10, HOXC11, HOXC13, HOXC4, HOXC5, HOXC6, HOXC8, HOXD1, HOXD10, HOXD3, HOXD4, HOXD8, HOXD9, HR, HSF1, HSF2, HSF4, HTATIP2, IER2, IFI16, IKZF1, IKZF2, IKZF5, IRF1, IRF2, IRF3, IRF4, IRF5, IRF6, IRF7, IRF8, IRF9, IRX1, IRX2, IRX3, IRX5, IRX6, JARID2, JDP2, JUN, JUNB, JUND, KCNIP3, KHSRP, KLF1, KLF10, KLF11, KLF12, KLF13, KLF14, KLF15, KLF16, KLF2, KLF3, KLF4, KLF5, KLF6, KLF7, KLF8, KLF9, KMT2A, KRABD4, KRABD5, LCORL, LEF1, LHX4, LHX6, LITAF, LMO2, LMX1B, LRRFIP1, LZTFL1, MACC1, MAF, MAFB, MAFF, MAFG, MAFK, MAX, MAZ, MECOM, MEF2A, MEF2B, MEF2C, MEF2D, MEIS1, MEIS2, MEOX1, MEOX2, MESP1, MESP2, MGA, MITF, MLX, MLXIP, MLXIPL, MNT, MSC, MSX1, MSX2, MTF1, MTF2, MXD1, MXD3, MXD4, MXI1, MYB, MYBL1, MYC, MYCL, MYCN, MYEF2, MYPOP, MYRF, MZF1, NACC1, NANOG, NEUROD2, NEUROG2, NFAT5, NFATC1, NFATC2, NFATC3, NFATC4, NFE2L1, NFE2L2, NFE2L3, NFIA, NFIB, NFIC, NFIL3, NFIX, NFKB1, NFKB2, NFKBIZ, NFX1, NFXL1, NFYA, NFYC, NHLH1, NKRF, NKX2-8, NKX3-1, NKX3-2, NKX6-1, NPAS1, NPAS2, NPAS3, NPAS4, NR0B1, NR1D1, NR1D2, NR1H2, NR1H3, NR1I2, NR1I3, NR2C1, NR2C2, NR2E1, NR2E3, NR2F1, NR2F2, NR2F6, NR3C1, NR3C2, NR4A1, NR4A2, NR5A2, NR6A1, NRF1, NRG1, NRL, ONECUT2, OSR1, OSR2, OVOL1, OVOL2, PARP1, PATZ1, PAX6, PAX8, PAX9, PBX1, PBX2, PBX3, PBX4, PCGF6, PEG3, PGS1, PHF10, PHF20, PHF6, PHF7, PITX1, PKNOX1, PLAG1, PLAGL1, PLAGL2, POLR1H, POU2F1, POU2F2, POU2F3, POU3F1, POU3F2, POU4F3, POU5F1, POU6F1, POU6F2, PPARA, PPARD, PRDM1, PRDM10, PRDM14, PRDM15, PRDM16, PRDM2, PRDM4, PRDM5, PREB, PROX1, PRRX1, PRRX2, PURA, PURB, RAI1, RARA, RARB, RARG, RAX2, RBPJ, RBPJL, REL, RELA, RELB, REST, RFX1, RFX2, RFX3, RFX4, RFX5, RFX7, RNF112, RNF141, RNF2, RORA, RORC, RREB1, RUNX1, RUNX2, RUNX3, RXRA, RXRB, SALL1, SALL2, SALL4, SATB1, SATB2, SCML4, SCRT1, SHOX, SHOX2, SIM2, SIX2, SIX4, SIX5, SKIL, SMAD1, SMAD2, SMAD3, SMAD4, SMAD5, SMAD6, SNAI1, SNAI2, SNAI3, SOHLH1, SOHLH2, SON, SOX10, SOX12, SOX13, SOX15, SOX17, SOX18, SOX4, SOX5, SOX7, SOX8, SOX9, SP1, SP110, SP2, SP3, SP4, SP5, SP6, SPDEF, SPI1, SPIC, SREBF1, SREBF2, SRF, STAT1, STAT2, STAT3, STAT4, STAT5A, STAT5B, STAT6, SUPT20H, SUZ12, TAL1, TBPL1, TBX1, TBX15, TBX18, TBX19, TBX2, TBX21, TBX3, TBX5, TBX6, TCF12, TCF15, TCF20, TCF21, TCF3, TCF4, TCF7, TCF7L1, TCF7L2, TCFL5, TEAD1, TEAD2, TEAD4, TEF, TFAM, TFAP2A, TFAP2B, TFAP2C, TFAP2E, TFAP4, TFCP2, TFCP2L1, TFDP1, TFDP2, TFDP3, TFE3, TFEB, TFEC, TGFB1I1, TGIF1, THAP11, THRA, THRB, TOX2, TOX3, TP53, TP73, TRPS1, TSC22D1, TSHZ1, TSHZ2, TSHZ3, TULP1, TULP4, TXK, UBP1, USF1, USF2, VAX2, VDR, VENTX, VEZF1, XBP1, YBX1, YBX3, YY1, YY2, ZBED1, ZBTB1, ZBTB10, ZBTB14, ZBTB16, ZBTB17, ZBTB18, ZBTB2, ZBTB20, ZBTB21, ZBTB33, ZBTB35, ZBTB4, ZBTB42, ZBTB45, ZBTB5, ZBTB7A, ZBTB7B, ZC3H8, ZEB1, ZEB2, ZFAND3, ZFAT, ZFHX3, ZFP1, ZFP37, ZFP42, ZFP69, ZFP90, ZFX, ZFY, ZGPAT, ZHX2, ZHX3, ZIC2, ZKSCAN3, ZKSCAN5, ZMYND8, ZNF10, ZNF117, ZNF124, ZNF132, ZNF133, ZNF134, ZNF135, ZNF136, ZNF138, ZNF140, ZNF143, ZNF148, ZNF154, ZNF155, ZNF157, ZNF165, ZNF174, ZNF175, ZNF177, ZNF18, ZNF189, ZNF19, ZNF202, ZNF205, ZNF214, ZNF215, ZNF217, ZNF219, ZNF22, ZNF224, ZNF23, ZNF230, ZNF239, ZNF24, ZNF250, ZNF251, ZNF256, ZNF263, ZNF267, ZNF268, ZNF274, ZNF281, ZNF284, ZNF292, ZNF300, ZNF302, ZNF304, ZNF317, ZNF322, ZNF326, ZNF333, ZNF34, ZNF35, ZNF350, ZNF354A, ZNF354C, ZNF367, ZNF37A, ZNF382, ZNF384, ZNF395, ZNF41, ZNF423, ZNF429, ZNF43, ZNF431, ZNF433, ZNF45, ZNF467, ZNF468, ZNF470, ZNF492, ZNF496, ZNF512B, ZNF513, ZNF517, ZNF536, ZNF580, ZNF589, ZNF592, ZNF639, ZNF652, ZNF668, ZNF674, ZNF687, ZNF69, ZNF692, ZNF7, ZNF711, ZNF746, ZNF76, ZNF8, ZNF804A, ZNF821, ZNF84, ZNF85, ZNF91, ZNF92, ZNF93, ZNF98, ZSCAN12, ZSCAN21, ZSCAN26, ZSCAN31, ZSCAN4, ZSCAN9

Column: DataSheet_3.xlsx-Hoja1-Frontiers_in_Genetics
Caption: this subset is 1,700, of which 1,395 are included in the expression matrix ( **Supplementary Datasheet 3**)  Click here for additional data file
Genes (1377): ABCC1, ABCC4, ABL1, ABL2, ACACA, ACACB, ACER2, ACOX1, ACOX3, ACTA2, ACTB, ACTG1, ACVR1, ACVR1B, ACVR2A, ACVR2B, ADAM17, ADCY3, ADCY4, ADCY5, ADCY6, ADCY7, ADCY9, ADCYAP1R1, ADIPOR1, ADIPOR2, ADORA1, ADORA2A, ADORA2B, ADORA3, ADRA1A, ADRA1D, ADRA2A, ADRA2B, ADRA2C, ADRB1, ADRB2, AFDN, AGAP2, AGPAT1, AGPAT2, AGPAT3, AGPAT4, AGPAT5, AGTR1, AKT1, AKT1S1, AKT2, AKT3, ALDOA, AMH, AMOT, ANGPT2, AOX1, APBB1IP, APC, APC2, APH1A, APH1B, APLN, APLNR, ARAF, ARAP3, ARF1, ARF6, ARNT, ARRB1, ARRB2, ASAH1, ASAH2, ATF2, ATF4, ATF6B, ATG12, ATM, ATP1A1, ATP1A3, ATP1A4, ATP1B1, ATP1B2, ATP1B3, ATP1B4, ATP2A2, ATP2A3, ATP2B1, ATP2B4, ATP6V1A, ATP6V1B2, ATP6V1C1, ATP6V1C2, ATP6V1D, ATP6V1E1, ATP6V1E2, ATP6V1F, ATP6V1G1, ATP6V1G2, ATP6V1H, AVPR1A, AVPR2, AXIN1, AXIN2, BAD, BAG4, BAMBI, BAX, BBC3, BCAR1, BCL10, BCL2, BCL2L1, BCL2L11, BCL3, BCL6, BDKRB1, BDKRB2, BDNF, BECN1, BID, BIRC2, BIRC5, BLNK, BMP2, BMP4, BMP5, BMP6, BMP7, BMP8A, BMP8B, BMPR1A, BMPR2, BOC, BPNT2, BRAF, BRAP, BRCA1, BTC, BTK, BTRC, CAB39, CAB39L, CACNA1A, CACNA1C, CACNA1D, CACNA1E, CACNA1F, CACNA1I, CACNA2D1, CACNA2D2, CACNA2D4, CACNB2, CACNB3, CACNB4, CACNG4, CACYBP, CALM1, CALM2, CALM3, CALML3, CALML4, CAMK2A, CAMK2D, CAMK2G, CAMK4, CAMKK2, CARD10, CARD11, CARD14, CASP10, CASP3, CASP7, CASP8, CASP9, CAT, CBL, CBLB, CBLC, CCL13, CCL19, CCL2, CCL20, CCL21, CCL4, CCL5, CCN2, CCNA1, CCNA2, CCNB1, CCNB2, CCNB3, CCND1, CCND2, CCND3, CCNE1, CCNE2, CCNG2, CD14, CD36, CD40, CDC25B, CDC37, CDC42, CDH1, CDIPT, CDK2, CDK4, CDK6, CDKN1A, CDKN1B, CDKN2B, CDKN2D, CDON, CDS1, CDS2, CEBPB, CFLAR, CHAD, CHD8, CHRD, CHRM1, CHRM3, CHRM5, CHRNA7, CHUK, CIRSR, CISH, CLIP1, CNGA1, CNGA4, CNGB1, CNR1, CNTF, COL1A1, COL1A2, COL4A1, COL4A2, COL4A4, COL4A5, COL4A6, COL6A1, COL6A2, COL6A3, COL6A6, COL9A2, COL9A3, COMP, CPT1A, CPT1B, CPT1C, CRB1, CRB2, CREB1, CREB3, CREB3L1, CREB3L2, CREB3L4, CREB5, CREBBP, CRK, CRKL, CRLF2, CRTC2, CSF1, CSF1R, CSF2RA, CSF2RB, CSF3R, CSNK1A1, CSNK1D, CSNK1E, CSNK1G1, CSNK1G2, CSNK1G3, CSNK2A1, CSNK2A2, CSNK2B, CTBP1, CTBP2, CTF1, CTNNA1, CTNNB1, CTNNBIP1, CTNND1, CTSD, CUL1, CUL2, CUL3, CX3CL1, CXCL1, CXCL10, CXCL12, CXCL2, CXCL3, CXCR2, CXXC4, CYSLTR1, CYSLTR2, CYTH1, CYTH2, CYTH3, CYTH4, DAAM1, DAAM2, DAB2IP, DAXX, DCN, DDIT3, DDIT4, DEGS1, DEGS2, DEPDC5, DGKA, DGKB, DGKD, DGKE, DGKG, DGKH, DGKI, DGKQ, DGKZ, DHH, DKK1, DKK2, DKK4, DLG1, DLG2, DLG3, DLG4, DLL1, DLL4, DNM1, DNM1L, DNM2, DNM3, DOCK4, DRD1, DRD2, DTX1, DTX2, DTX3, DTX3L, DTX4, DUSP1, DUSP10, DUSP16, DUSP2, DUSP3, DUSP4, DUSP5, DUSP6, DUSP7, DUSP8, DVL1, DVL2, DVL3, E2F4, E2F5, ECSIT, EDN1, EDNRA, EDNRB, EEF2, EEF2K, EFNA1, EFNA3, EFNA4, EFNA5, EGFR, EGLN1, EGLN2, EGLN3, EGR1, EIF4B, EIF4E, EIF4E2, EIF4EBP1, ELAVL1, ELK1, ELK4, ELOB, ELOC, ENO1, ENO2, ENO3, EP300, EPHA2, EPO, EPOR, ERBB2, ERBB3, ERBB4, ERC1, ETS1, ETS2, EVC, EVC2, EXOC2, F2R, F2RL3, FADD, FARP2, FAS, FASLG, FASN, FBP1, FBXO25, FBXO32, FBXW11, FCER1A, FCER1G, FFAR2, FGF1, FGF10, FGF11, FGF12, FGF13, FGF14, FGF19, FGF2, FGF5, FGF7, FGF9, FGFR1, FGFR2, FGFR3, FGFR4, FLCN, FLNA, FLNB, FLT1, FLT4, FN1, FNIP1, FNIP2, FOSL1, FOXO1, FOXO4, FRAT1, FRAT2, FRMD6, FST, FXYD1, FXYD2, FYB1, FYN, FZD1, FZD10, FZD2, FZD3, FZD4, FZD5, FZD6, FZD7, FZD8, FZD9, G6PC1, G6PC3, GAB1, GAB2, GABARAP, GABARAPL1, GABARAPL2, GABBR1, GADD45A, GADD45B, GADD45G, GAPDH, GAS1, GDF5, GDF6, GFAP, GHRL, GIPR, GLI1, GLI2, GLI3, GNA11, GNA12, GNA13, GNA14, GNA15, GNAI2, GNAI3, GNAL, GNAO1, GNAQ, GNAS, GNB1, GNB2, GNB3, GNB4, GNB5, GNG10, GNG11, GNG12, GNG2, GNG3, GNG4, GNG5, GNG7, GNGT1, GNGT2, GPC4, GPR161, GRB10, GRB2, GRIA2, GRIA3, GRIA4, GRIN1, GRIN2C, GRIN2D, GRIN3A, GRK2, GRK3, GRM1, GRM2, GRM6, GRM7, GRM8, GSK3B, GTF2I, GTF2IRD1, GUCY1A1, GUCY1A2, GUCY1B1, GYS1, HBEGF, HCN2, HDAC1, HDAC2, HDAC4, HDAC5, HES1, HGF, HIF1A, HK1, HK2, HKDC1, HMGCR, HOMER1, HOMER2, HOMER3, HRAS, HRH1, HRH2, HSP90AA1, HSP90AB1, HSP90B1, HSPA1A, HSPA1B, HSPA1L, HSPA6, HSPA8, HSPB1, HTR1D, HTR1F, HTR2B, HTR7, ICAM1, ID1, ID2, ID3, ID4, IFNAR1, IFNAR2, IFNG, IFNGR1, IFNGR2, IGF1, IGF1R, IKBKB, IKBKG, IL10, IL10RA, IL10RB, IL11, IL11RA, IL12A, IL12RB1, IL12RB2, IL13RA1, IL13RA2, IL15RA, IL17D, IL18R1, IL1B, IL1R1, IL1R2, IL20RA, IL22RA1, IL23A, IL23R, IL24, IL27RA, IL2RA, IL2RB, IL2RG, IL3RA, IL4R, IL5RA, IL6R, IL6ST, IL7, IL9R, IMPA1, INHBA, INHBB, INPP1, INPP4A, INPP4B, INPP5A, INPP5B, INPP5D, INPP5E, INPP5F, INPP5J, INPP5K, INPPL1, INSR, INVS, IP6K1, IP6K2, IPMK, IPPK, IRAG1, IRAK1, IRAK4, IRF9, IRS1, IRS2, IRS4, ITCH, ITGA1, ITGA10, ITGA11, ITGA2, ITGA2B, ITGA3, ITGA4, ITGA5, ITGA6, ITGA8, ITGA9, ITGAL, ITGAV, ITGB1, ITGB2, ITGB3, ITGB4, ITGB5, ITGB6, ITGB7, ITGB8, ITPK1, ITPKA, ITPKB, ITPKC, ITPR1, ITPR2, ITPR3, JAG1, JAG2, JAK1, JAK2, JAK3, JMJD7-PLA2G4B, JUN, JUNB, JUND, KAT2A, KAT2B, KCNJ8, KCNMA1, KCNMB1, KCNMB2, KCNMB3, KCNMB4, KDR, KIF3A, KIF7, KITLG, KLF2, KRAS, KRIT1, KSR1, KSR2, LAMA1, LAMA2, LAMA3, LAMA4, LAMA5, LAMB1, LAMB2, LAMB3, LAMC1, LAMC2, LAT, LATS1, LATS2, LCK, LCP2, LDHA, LEF1, LEFTY1, LEFTY2, LEPR, LFNG, LIF, LIFR, LIMD1, LLGL1, LLGL2, LPAR1, LPAR2, LPAR4, LPAR5, LPAR6, LPIN1, LRP5, LRP6, LTA, LTB, LTB4R2, LTBP1, LTBR, LY96, LYN, MAGI1, MAGI2, MAGI3, MALT1, MAML1, MAML2, MAML3, MAP2K1, MAP2K2, MAP2K3, MAP2K4, MAP2K5, MAP2K6, MAP2K7, MAP3K1, MAP3K11, MAP3K12, MAP3K13, MAP3K14, MAP3K2, MAP3K3, MAP3K4, MAP3K5, MAP3K6, MAP3K7, MAP3K8, MAP4K1, MAP4K2, MAP4K3, MAP4K4, MAPK1, MAPK10, MAPK11, MAPK12, MAPK13, MAPK14, MAPK3, MAPK7, MAPK8, MAPK8IP1, MAPK8IP2, MAPK8IP3, MAPK9, MAPKAP1, MAPKAPK2, MAPKAPK3, MAPKAPK5, MAPT, MAX, MC2R, MCL1, MDM2, MECOM, MEF2A, MEF2B, MEF2C, MEF2D, MET, MFNG, MIOS, MKNK1, MKNK2, MLKL, MLST8, MLYCD, MMP14, MPL, MRAS, MS4A2, MTCP1, MTM1, MTMR1, MTMR14, MTMR2, MTMR3, MTMR4, MTMR6, MTMR7, MTMR8, MTOR, MYB, MYC, MYD88, MYL4, MYL9, MYLK, MYLK3, NBL1, NCK1, NCK2, NCOR2, NCSTN, NF1, NF2, NFATC1, NFATC2, NFATC3, NFATC4, NFKB1, NFKB2, NFKBIA, NGF, NGFR, NKD1, NKD2, NLK, NOD2, NODAL, NOG, NOS2, NOS3, NOTCH1, NOTCH2, NOTCH3, NOTCH4, NPPA, NPR1, NPR2, NPRL2, NPRL3, NR4A1, NRAS, NRF1, NRG1, NRG2, NSMAF, NTF3, NTF4, NTRK1, NTRK2, NUMB, NUMBL, OCRL, ORAI1, ORAI2, ORAI3, OSM, OSMR, OXTR, P2RX4, P2RX5, P2RX7, P2RY1, PAK1, PAK2, PAK3, PAK4, PAK5, PAK6, PALS1, PARD3, PARD6A, PARD6G, PARP1, PATJ, PCK2, PDE1A, PDE1B, PDE1C, PDE2A, PDE3A, PDE3B, PDE4A, PDE4B, PDE4C, PDE5A, PDGFA, PDGFB, PDGFC, PDGFD, PDGFRA, PDGFRB, PDHA1, PDHB, PDK1, PDPK1, PFKFB2, PFKFB4, PFKL, PFKM, PFKP, PFN1, PFN2, PFN4, PGAM5, PGF, PGK1, PHKA1, PHKA2, PHKB, PHKG2, PHLPP1, PHLPP2, PI4K2A, PI4K2B, PI4KA, PI4KB, PIAS1, PIAS2, PIAS3, PIAS4, PIK3AP1, PIK3C2A, PIK3C2B, PIK3C2G, PIK3C3, PIK3CA, PIK3CB, PIK3CD, PIK3CG, PIK3R1, PIK3R2, PIK3R3, PIK3R4, PIK3R5, PIK3R6, PIKFYVE, PIM1, PIP4K2A, PIP4K2B, PIP4K2C, PIP4P1, PIP4P2, PIP5K1A, PIP5K1B, PIP5K1C, PKN1, PKN2, PKN3, PLA1A, PLA2G10, PLA2G12A, PLA2G4A, PLA2G4C, PLA2G4F, PLA2G5, PLA2G6, PLAAT3, PLAT, PLAU, PLCB1, PLCB2, PLCB3, PLCB4, PLCD1, PLCD3, PLCE1, PLCG1, PLCG2, PLD1, PLD2, PLK1, PLK2, PLK3, PLK4, PLPP1, PLPP2, PLPP3, PORCN, PPARA, PPARD, PPIF, PPIP5K1, PPIP5K2, PPM1A, PPM1B, PPP1CA, PPP1CB, PPP1CC, PPP1R12A, PPP1R1B, PPP2CA, PPP2CB, PPP2R1A, PPP2R1B, PPP2R2A, PPP2R2B, PPP2R2D, PPP2R3A, PPP2R3B, PPP2R3C, PPP2R5A, PPP2R5B, PPP2R5C, PPP2R5D, PPP2R5E, PPP3CA, PPP3CB, PPP3CC, PPP3R1, PPP5C, PRICKLE1, PRICKLE2, PRKAA1, PRKAB1, PRKAB2, PRKACA, PRKACB, PRKAG1, PRKAG2, PRKCA, PRKCB, PRKCE, PRKCG, PRKCI, PRKCZ, PRKD1, PRKD2, PRKD3, PRKG1, PRKG2, PRLR, PRMT1, PRR5, PRR5-ARHGAP8, PSEN1, PSEN2, PSENEN, PTAFR, PTCH1, PTCH2, PTCRA, PTEN, PTGER2, PTGFR, PTK2, PTK2B, PTPN11, PTPN2, PTPN5, PTPN6, PTPN7, PXN, RAB10, RAB11B, RAB14, RAB2A, RAB5A, RAB5B, RAB5C, RAB8A, RAC1, RAC2, RAC3, RAF1, RAG1, RALA, RALB, RALBP1, RALGDS, RAP1A, RAP1B, RAP1GAP, RAPGEF1, RAPGEF2, RAPGEF3, RAPGEF4, RAPGEF5, RAPGEF6, RASA1, RASA2, RASA3, RASA4, RASAL1, RASAL2, RASAL3, RASGRF2, RASGRP1, RASGRP2, RASGRP3, RASGRP4, RASSF1, RASSF5, RASSF6, RBL1, RBL2, RBPJ, RBPJL, RBX1, REL, RELA, RELB, RELN, RFNG, RGL1, RGL2, RGS14, RGS2, RHEB, RHOA, RICTOR, RIGI, RIN1, RIPK1, RIPK3, RNF152, ROCK1, ROCK2, RPS6, RPS6KA1, RPS6KA2, RPS6KA3, RPS6KA4, RPS6KA5, RPS6KA6, RPS6KB1, RPS6KB2, RPTOR, RRAGA, RRAGB, RRAGC, RRAS, RRAS2, RUVBL1, RXRA, RYR3, S1PR1, S1PR2, S1PR3, S1PR4, S1PR5, SACM1L, SAV1, SCD5, SCRIB, SEC13, SEH1L, SENP2, SERPINE1, SERPINF1, SESN2, SETD7, SFRP1, SFRP2, SGK1, SGK3, SGMS1, SGMS2, SGPL1, SGPP1, SH2D2A, SHC1, SHC2, SHC3, SHC4, SHOC2, SIAH1, SIPA1, SIPA1L1, SIPA1L2, SIPA1L3, SIRT1, SKAP1, SKP1, SKP2, SLC25A4, SLC25A5, SLC25A6, SLC2A1, SLC2A4, SLC38A9, SLC3A2, SLC7A5, SLC8A1, SLC9A1, SMAD1, SMAD2, SMAD3, SMAD4, SMAD5, SMAD6, SMAD7, SMAD9, SMO, SMPD1, SMPD2, SMURF1, SMURF2, SNAI2, SNW1, SOCS1, SOCS2, SOCS3, SOCS4, SOCS5, SOCS6, SOCS7, SOD2, SOS1, SOS2, SOX17, SOX9, SP1, SPHK1, SPHK2, SPOP, SPOPL, SPTLC1, SPTLC2, SPTLC3, SRC, SREBF1, SRF, SSTR1, SSTR2, STAM, STAM2, STAT1, STAT2, STAT3, STAT4, STAT5A, STAT5B, STAT6, STIM1, STIM2, STK11, STK3, STK4, STMN1, STRADA, STRADB, SUCNR1, SUFU, SYK, SYNGAP1, SYNJ1, SYNJ2, TAB1, TAB2, TAB3, TACR1, TACR2, TAOK1, TAOK2, TAOK3, TBC1D1, TBC1D7, TBK1, TBL1X, TBL1XR1, TBXA2R, TCF7, TCF7L1, TCF7L2, TCL1B, TEAD1, TEAD2, TEAD3, TEAD4, TEK, TELO2, TFAM, TFDP1, TFRC, TGFB1, TGFB2, TGFB3, TGFBR1, TGFBR2, TGIF1, TGIF2, THBS1, THBS2, THBS3, THEM4, THPO, TIAM1, TICAM1, TICAM2, TIMP1, TIRAP, TLN1, TLN2, TLR2, TLR4, TNC, TNF, TNFAIP3, TNFRSF11A, TNFRSF13C, TNFRSF1A, TNFRSF1B, TNFSF10, TNFSF13B, TNFSF14, TNN, TNXB, TP53, TP53BP2, TP73, TRADD, TRAF1, TRAF2, TRAF3, TRAF5, TRAF6, TRIM25, TRPC6, TSC1, TSC2, TSLP, TYK2, UBE2I, ULK1, ULK2, USP7, VANGL1, VANGL2, VASP, VAV1, VAV2, VAV3, VCAM1, VDAC1, VDAC2, VDAC3, VEGFA, VEGFB, VEGFC, VEGFD, VHL, VIPR2, VTN, VWF, WDR24, WDR59, WNT10A, WNT11, WNT2B, WNT3, WNT5A, WNT5B, WNT6, WNT7B, WNT9A, WNT9B, WTIP, WWC1, WWTR1, XIAP, YAP1, YWHAB, YWHAE, YWHAG, YWHAH, YWHAQ, YWHAZ, ZFYVE16, ZFYVE9

Column: DataSheet_5.xlsx-Hoja1-Frontiers_in_Genetics
Caption: overexpressed or inhibition if the target is unexpressed. The top 10 regulon network ( **Supplementary Datasheet 5**)  Click here for additional data file
Genes (10): CLOCK, GLI2, HAND2, HOXA2, HOXA3, HOXA5, MEIS2, PEG3, TBX18, TSHZ2

Column: DataSheet_4.xlsx-Hoja1-Unnamed_0; DataSheet_4.xlsx-Hoja1-Unnamed_1
Caption: met the requirement of having at least 20 targets in the molecular signature ( **Supplementary Datasheet 4**)  Click here for additional data file
Genes (334): AEBP2, AKNA, ALX3, APEX1, AR, ARID3A, ARID3B, ARID5B, ARNT, ATF1, ATF2, ATF4, ATF5, ATF6, ATF6B, ATF7, BACH2, BCL11B, BCL6B, BHLHE22, BTBD3, CAMTA1, CASZ1, CDC5L, CEBPA, CEBPD, CEBPG, CEBPZ, CIC, CLOCK, CNBP, CNOT3, CREB1, CREB3L1, CREB3L2, CREB5, CREBL2, CSRNP1, CSRNP3, CTBP2, CTCF, DDIT3, DEAF1, DENND4A, DIDO1, DLX5, DMRT2, E2F3, E2F4, E2F5, E2F6, E4F1, EED, EGR2, EGR3, ELF1, ELF2, ELF4, ELK1, ELK3, EN1, ENO1, EPAS1, ERF, ERG, ETS1, ETS2, ETV3, ETV5, ETV6, FLI1, FOSB, FOSL2, FOXA1, FOXC1, FOXC2, FOXF2, FOXJ2, FOXJ3, FOXK1, FOXK2, FOXL1, FOXM1, FOXN2, FOXO1, FOXO4, FOXP1, FOXP2, FOXP4, FOXQ1, FUBP1, FUBP3, GABPA, GATA3, GLI1, GLI2, GLIS1, GLIS3, GMEB2, GRHL1, GRHL2, HAND2, HDGF, HES4, HEY2, HIC2, HIVEP3, HLTF, HMG20A, HMGA2, HOMEZ, HOXA1, HOXA10, HOXA11, HOXA2, HOXA3, HOXA4, HOXA5, HOXA7, HOXA9, HOXC5, HOXC8, HSF1, HSF2, IER2, IFI16, IKZF1, IKZF5, IRF2, IRF3, IRF5, IRF6, IRF9, IRX1, IRX6, JARID2, JUN, JUNB, JUND, KCNIP3, KHSRP, KLF11, KLF12, KLF13, KLF3, KLF6, KRABD5, LMO2, LMX1B, LRRFIP1, LZTFL1, MAFF, MAFG, MAX, MAZ, MECOM, MEF2C, MEIS2, MGA, MLX, MLXIP, MSC, MSX2, MTF1, MTF2, MXD4, MYPOP, NACC1, NFATC1, NFATC3, NFE2L1, NFE2L2, NFIA, NFIC, NFKB1, NFKB2, NFX1, NFXL1, NFYA, NFYC, NKRF, NR1H2, NR2C2, NR3C2, NR4A1, OSR1, OSR2, PATZ1, PAX6, PBX2, PCGF6, PEG3, PGS1, PHF20, PLAGL1, PLAGL2, POLR1H, POU6F1, PPARA, PPARD, PRDM16, PRDM2, PRDM4, PRDM5, PREB, PRRX2, PURA, PURB, RARG, RBPJ, RELA, RFX1, RFX5, RFX7, RORA, RORC, RUNX3, RXRA, RXRB, SATB1, SIX5, SKIL, SMAD1, SMAD2, SMAD3, SMAD4, SMAD5, SMAD6, SNAI1, SNAI2, SOX10, SOX18, SP1, SP110, SP2, SP3, SP4, SPDEF, SPI1, SRF, STAT2, STAT3, STAT5A, STAT5B, STAT6, SUZ12, TAL1, TBPL1, TBX18, TBX19, TCF12, TCF20, TCF3, TCF7, TCF7L2, TEAD4, TFAM, TFAP2E, TFCP2, TFDP1, TFDP2, TFE3, TFEB, TGFB1I1, THAP11, THRA, THRB, TP53, TSHZ1, TSHZ2, UBP1, USF1, USF2, YBX1, YY1, ZBED1, ZBTB1, ZBTB10, ZBTB17, ZBTB33, ZBTB35, ZBTB42, ZBTB45, ZBTB5, ZBTB7A, ZC3H8, ZEB2, ZFAND3, ZFAT, ZFHX3, ZFP42, ZFP90, ZFX, ZHX2, ZHX3, ZKSCAN3, ZKSCAN5, ZNF10, ZNF136, ZNF143, ZNF148, ZNF175, ZNF189, ZNF202, ZNF205, ZNF214, ZNF219, ZNF22, ZNF24, ZNF250, ZNF263, ZNF292, ZNF300, ZNF317, ZNF34, ZNF35, ZNF354A, ZNF384, ZNF395, ZNF41, ZNF433, ZNF45, ZNF589, ZNF592, ZNF639, ZNF668, ZNF687, ZNF7, ZNF746, ZNF76, ZNF821, ZNF84, ZNF85, ZNF93
